Source: Rummagene, which extracts columns of genes from supplementary tables. Genes are given as human symbols even where the study used another organism, and not in the table's order.

Genes (5): FGD3, FGD2, FGD4, FGD1, FGD5
Column: v1.xml-TABLE_1-Code

Paper: PMC13636395
